Gene lists read by software from the paper's tables and supplementary files (Rummagene). Names were converted to human gene symbols, whatever the organism studied; row order is not kept.

Genes (10): ATP5PF, F10, F11, F12, F2, F3, F5, F7, F8, F9
Column: CIN2022-4587880.nxml--F
Caption: represent the values of P > 0.05. The Wilcoxon test results are shown in **Table 4**  Wilcoxon rank-sum test p-valueF1F2F3F4F5F6F7F8F9F10F11F12

Paper: PMC8942626
